Paper: PMC3445623 (part 1 of 2)
Gene lists read by software from the paper's tables and supplementary files (Rummagene). Names were converted to human gene symbols, whatever the organism studied; row order is not kept.

Column: pone.0044973.s046.xls-Sheet1-GeneName
Caption: to this dataset. The total list of genes of this sub-dataset is given in **Table S4**  10%H NPE. (XLS)  Click here for additional data file
Genes (1870): AAMDC, AASDHPPT, ABAT, ABCA4, ABHD11, ABHD6, ABI3BP, ABR, ABRACL, ACAA1, ACAA2, ACAD9, ACADVL, ACAT1, ACKR3, ACO2, ACOT1, ACOT13, ACOX2, ACP1, ACP4, ACSS1, ACTB, ACTR10, ACTR6, ACYP2, ADAR, ADD1, ADD3, ADGRA2, ADGRG2, ADGRV1, ADH5, ADI1, ADIPOR1, ADIRF, AFDN, AFTPH, AHCY, AHNAK, AIFM3, AIP, AK2, AKAP11, AKAP13, AKAP9, AKIRIN2, AKR1A1, AKR1C1, AKR7A2, ALDH1A1, ALDH1A3, ALDH4A1, ALDH6A1, ALDH9A1, ALG5, AMFR, AMOTL2, ANAPC11, ANAPC13, ANAPC5, ANKHD1, ANKK1, ANKRD12, ANKRD35, ANKRD37, ANO6, ANP32A, ANP32B, ANP32E, ANXA4, ANXA5, AOX1, AP3D1, AP3S2, APCDD1, APEX1, APLP2, APMAP, APOO, APP, AQP1, ARF1, ARF3, ARF4, ARFIP1, ARHGAP1, ARID5B, ARIH2, ARL16, ARL2BP, ARL3, ARL5A, ARL6IP1, ARL6IP4, ARL8B, ARMC10, ARMC2, ARPC1A, ARPC2, ARPP19, ASNSD1, ASPH, ASS1, ATF2, ATF4, ATMIN, ATOX1, ATP1A2, ATP1B1, ATP1B2, ATP1B3, ATP2A2, ATP2B4, ATP5F1B, ATP5F1C, ATP5F1D, ATP5F1E, ATP5MC1, ATP5MC2, ATP5ME, ATP5MF, ATP5MG, ATP5MJ, ATP5MK, ATP5PB, ATP5PD, ATP5PO, ATP6AP1, ATP6AP2, ATP6V0B, ATP6V0C, ATP6V0D1, ATP6V0E1, ATP6V1C1, ATP6V1D, ATP6V1H, ATP9A, ATRAID, AUH, AZI2, B2M, B4GALT1, BACE1, BACE2, BAD, BAG1, BASP1, BBS5, BBX, BCAM, BCL6, BCLAF1, BECN1, BEST2, BEX2, BEX3, BEX4, BEX5, BHLHE22, BHMT2, BLCAP, BLOC1S2, BLVRA, BLVRB, BMERB1, BMI1, BMP2, BMP7, BNIP3, BNIP3L, BOLA2, BOLA2B, BOLA3, BORCS7, BRAT1, BRK1, BTBD1, BTBD6, BTF3, BTG1, BTG2, BTG3, BZW1, C11orf58, C14orf119, C1S, C1orf122, C1orf198, C1orf53, C1orf54, C3orf18, C4B, C5orf15, C6orf62, C6orf89, CA2, CABLES1, CACYBP, CADM1, CALCOCO2, CALD1, CALM1, CALM2, CALR, CALU, CAPN2, CAPRIN1, CAPS, CAPZA1, CARD19, CASP4, CASP7, CASP9, CAST, CAVIN1, CBS, CBX1, CBX3, CBX7, CCDC28A, CCDC47, CCDC6, CCL2, CCN2, CCNDBP1, CCNG1, CCNH, CCNI, CCNQ, CCT3, CCT4, CCT6A, CCT7, CCT8, CD4, CD63, CD81, CD99, CD99L2, CDC26, CDC42, CDKN1C, CDO1, CDR2, CEBPB, CELF1, CEP104, CEP20, CERS2, CFAP298, CFAP36, CFAP68, CFAP97, CFI, CFL2, CGGBP1, CGNL1, CHCHD2, CHERP, CHI3L1, CHID1, CHKA, CHMP2A, CHMP4A, CHMP4B, CHMP5, CHN1, CHST2, CHSY1, CIB1, CKAP4, CKB, CKLF, CKS1B, CLEC2D, CLIC1, CLIP1, CLPP, CLSTN1, CMC2, CNOT7, CNP, CNPY2, COA3, COA4, COA6, COL1A2, COL6A1, COL8A2, COL9A1, COL9A2, COL9A3, COLEC12, COMMD6, COPB1, COPB2, COPRS, COPS3, COPS4, COPS5, COPS9, COTL1, COX11, COX14, COX16, COX17, COX20, COX4I1, COX5A, COX5B, COX6A1, COX6B1, COX6C, COX7A1, COX7A2L, COX7C, COXFA4, CPE, CPEB4, CPNE3, CPXM2, CRABP1, CRELD2, CREM, CRLS1, CRYAB, CRYL1, CSDE1, CSNK1D, CSNK1E, CSNK2B, CSRP2, CST5, CSTB, CTBP1, CTBP2, CTDSP2, CTNNA1, CTNNAL1, CTNNB1, CTR9, CTSA, CTSF, CTSK, CTSL, CUTA, CWC15, CX3CL1, CXADR, CXCR4, CXXC5, CYB561, CYB5R3, CYBRD1, CYFIP2, CYP1B1, CYP4V2, CYP51A1, CYSTM1, DAAM1, DAD1, DAP3, DARS1, DAZAP2, DBI, DCBLD2, DCT, DCTN2, DCTN3, DCTN6, DDB1, DDIT4, DDR1, DDT, DDX1, DDX17, DDX3X, DDX5, DDX50, DECR1, DEFB1, DEXI, DGCR2, DGCR6L, DGUOK, DHRS7, DHX15, DHX36, DIO3, DKK3, DLD, DMAC1, DMKN, DNAJA1, DNAJB2, DNAJB6, DNAJB9, DNAJC10, DNAJC15, DNAJC19, DNAJC8, DNTTIP2, DPM1, DPP8, DPY19L1, DPYSL2, DRC11, DROSHA, DSP, DUSP23, DUSP3, DUT, DVL1, DYM, DYNC1I2, DYNC1LI2, DYNLL1, DYNLT3, E2F6, EAPP, EBNA1BP2, EBP, ECHDC2, ECHDC3, ECI1, ECI2, ECRG4, EDF1, EEF1A1, EEF1B2, EEF1D, EEF1G, EEIG1, EFEMP1, EFNA1, EFNA5, EFS, EGR1, EID1, EIF1, EIF1AX, EIF1AY, EIF2A, EIF2AK1, EIF2B1, EIF3A, EIF3C, EIF3D, EIF3E, EIF3F, EIF3H, EIF3K, EIF3L, EIF3M, EIF4A1, EIF4A2, EIF4A3, EIF4E, EIF4EBP2, EIF4G2, EIF4G3, EIF5, ELAC2, ELOC, ELP2, ELP4, EMC2, EMC3, EMC4, EMC6, EMC7, EMC8, EML4, EMP1, EMP2, ENAH, ENO2, ENOSF1, ENPP2, ENPP4, ENPP5, ENTREP3, ENY2, EPB41L4B, EPDR1, EPM2AIP1, ERGIC1, ERLIN2, ERP29, ESRRA, ESYT2, ETFB, ETNPPL, EXOC3L2, EXOSC7, F5, FADS1, FAM107A, FAM110C, FAM120A, FAM120AOS, FAM174A, FAM20B, FANCC, FASTK, FAU, FAXDC2, FBL, FBLN1, FBP2, FBRS, FBXL15, FBXL17, FBXL3, FBXO2, FBXO21, FBXO25, FBXO33, FBXO7, FBXO9, FCGRT, FDFT1, FEZ2, FGF13, FGF3, FGFBP2, FGFR1, FGFR2, FHIT, FIP1L1, FIS1, FKBP3, FKBP9, FMC1, FNDC3A, FNTA, FOCAD, FOLR1, FOS, FOXN3, FOXP1, FRG1, FRZB, FSTL1, FTH1, FTL, FUCA1, FUCA2, FUT6, FXR1, FYB2, FZD4, G3BP2, GAA, GABARAP, GABARAPL1, GABARAPL2, GADD45B, GADD45GIP1, GALM, GALNT1, GALNT3, GANAB, GAP43, GAPDH, GARRE1, GATD1, GATD3, GBE1, GCSH, GDI2, GGNBP2, GGT6, GHITM, GID8, GINM1, GJA1, GLB1, GLG1, GLOD4, GLRX5, GLT8D2, GMPR2, GNA13, GNAQ, GNAS, GNAZ, GNB1, GNG11, GNG5, GNGT1, GNL3, GOLGA4, GOLGA7, GOLPH3, GOLPH3L, GORASP2, GOT2, GPBP1, GPBP1L1, GPC6, GPER1, GPI, GPNMB, GPR107, GPRC5C, GPX4, GRB2, GRM5, GRN, GRSF1, GSK3A, GSTM3, GSTO1, GSTP1, GTF2A2, GTF2F2, GTF2I, GTF2IRD1, GTF3C6, GTPBP1, GUK1, GULP1, GUSB, H2AJ, H2AX, H2AZ1, H2AZ2, H3-3A, H3-3B, H3-4, H3-7, H3C3, H4C13, H4C2, HACD3, HADH, HADHB, HAGH, HBB, HBD, HCN2, HDDC2, HDHD2, HEBP1, HECTD1, HERPUD1, HES1, HEXB, HFE, HGS, HIBADH, HIF1A, HIGD1A, HIKESHI, HINT1, HK2, HLA-A, HLA-B, HLA-C, HLA-E, HLA-F, HMCN1, HMGB1, HMGB2, HMGN1, HMGN2, HMGN3, HNRNPA1, HNRNPA3, HNRNPC, HNRNPD, HNRNPDL, HNRNPF, HNRNPH1, HNRNPH2, HNRNPH3, HNRNPK, HNRNPL, HNRNPM, HNRNPU, HNRNPUL1, HNRNPUL2, HOXA3, HP1BP3, HPF1, HPRT1, HSD17B10, HSD17B12, HSP90AA1, HSP90AB1, HSP90B1, HSPA13, HSPA1A, HSPA5, HSPA8, HSPB1, HSPD1, HSPH1, HTATSF1, HTR2A, HTRA1, HYPK, IAH1, IARS1, IARS2, IBTK, ID3, IDH1, IDI1, IER2, IFI27L2, IFI30, IFITM1, IFITM3, IFNGR1, IFRD1, IFT22, IFT25, IFT43, IGBP1, IGF1R, IGF2, IGF2R, IGFBP5, IGFBP6, IGFBP7, IK, IL13RA1, ILDR1, ILRUN, IMMT, IMP3, IRF2BP2, ISCA2, ISCU, ISLR, ISYNA1, ITGAM, ITGAV, ITIH5, ITM2A, ITM2B, ITM2C, ITPK1, IVNS1ABP, JADE1, JAGN1, JCAD, JDP2, JKAMP, JUN, JUND, KAT2B, KCMF1, KCNJ13, KCTD10, KCTD6, KDELR1, KDSR, KEAP1, KGD4, KHDRBS1, KHSRP, KIAA1191, KIF1C, KIF21A, KLC1, KLC3, KLF6, KLF9, KLHDC2, KLHDC8B, KMT2C, KPNA4, KPNB1, KRAS, KRR1, KRT10, KRT18, KRT8, KXD1, LAGE3, LAMB1, LAMB2, LAMC1, LAMP1, LAMP2, LAMTOR1, LAMTOR5, LAPTM4B, LARP1, LARP6, LARP7, LATS2, LBH, LDHA, LDHB, LEPROT, LETMD1, LGALS3, LGALSL, LHX2, LIPC, LMBRD1, LMNA, LMO4, LNPEP, LPGAT1, LPL, LRBA, LRP8, LRRC42, LRRC8A, LRRN1, LSM14A, LSM3, LSM4, LSM5, LSM7, LSM8, LTA4H, LTAP1, LTBP2, LUC7L2, LYRM2, MAB21L1, MACF1, MACROH2A1, MAEA, MAGED1, MAGEF1, MAL, MALSU1, MAML1, MAN1C1, MANF, MAP1LC3B, MAP2K3, MAP2K4, MAP7D1, MAPK1IP1L, MARCHF6, MARCKS, MARVELD1, MARVELD2, MAT2A, MAT2B, MAX, MBD2, MBNL2, MBP, MBTPS1, MCCC1, MCL1, MCRIP2, MCTS1, MDH2, MDP1, MEAF6, MECOM, MEIS1, MEIS2, MET, METAP2, METTL5, MFF, MFN2, MFSD1, MGARP, MGLL, MGP, MICOS10, MICU2, MIEN1, MIF, MIMS2, MINDY1, MINDY2, MKNK2, MLEC, MLLT11, MMADHC, MMUT, MOB3B, MORF4L1, MORF4L2, MPC1, MPC2, MPLKIP, MPP1, MPZL1, MRFAP1, MRFAP1L1, MRPL14, MRPL18, MRPL19, MRPL20, MRPL22, MRPL23, MRPL27, MRPL3, MRPL32, MRPL33, MRPL34, MRPL41, MRPL43, MRPL45, MRPL46, MRPL47, MRPL51, MRPL53, MRPL54, MRPL55, MRPL57, MRPL58, MRPS15, MRPS18B, MRPS18C, MRPS21, MRPS24, MRPS25, MRPS28, MRPS33, MRPS6, MRPS9, MSN, MSRB2, MT-CO1, MT-CYB, MT-ND1, MT-ND2, MT-ND3, MT1A, MT1B, MT1F, MT1G, MT1H, MT1X, MT2A, MT3, MTA1, MTCH1, MTHFD1, MTHFS, MTIF3, MTMR14, MTREX, MTURN, MVP, MX1, MXI1, MXRA8, MYL6, MYL6B, MYLK, MYO1C, MYO6, MYOC, MYOF, MZT2B, NAA38, NACA, NAE1, NAGLU, NAP1L1, NAPG, NARS1, NAXE, NBEA, NBPF10, NBPF3, NCBP2, NCOR2, NCSTN, NDFIP1, NDN, NDUFA1, NDUFA11, NDUFA12, NDUFA13, NDUFA2, NDUFA5, NDUFA6, NDUFA7, NDUFA8, NDUFAF2, NDUFAF4, NDUFB1, NDUFB10, NDUFB11, NDUFB2, NDUFB3, NDUFB4, NDUFB7, NDUFB8, NDUFB9, NDUFC1, NDUFC2, NDUFS1, NDUFS3, NDUFS4, NDUFS7, NDUFV1, NDUFV2, NDUFV3, NECTIN3, NEDD8, NEK9, NELFE, NELL2, NEMF, NF2, NFAT5, NFE2L1, NFE2L2, NFIA, NFIB, NFIL3, NFIX, NFKBIA, NFU1, NIBAN1, NIBAN2, NINJ1, NIPAL2, NIPAL3, NIT2, NLRP1, NME2, NONO, NOS1, NOTCH2, NPC2, NPEPPS, NPHS2, NPM1, NPRL3, NR2F1, NR3C1, NR4A1, NRXN3, NSMCE1, NSMCE3, NTAN1, NUCB2, NUCKS1, NUCLEOLIN, NUDCD2, NUDT14, NUDT4, NUP107, NUP50, NUPR1, OARD1, OAZ1, OAZ2, OBSL1, OCRL, ODC1, ODR4, OGA, OGFR, OPTC, OR51E2, ORAI1, OSBPL1A, OSBPL9, OSTC, OVCA2, P3H2, P4HB, P4HTM, PA2G4, PABPC1, PABPN1, PAFAH1B1, PAG1, PAGR1, PAIP1, PALLD, PALM2AKAP2, PALMD, PAM, PAPLN, PARP1, PARVA, PAX6, PCBP1, PCBP4, PCDH7, PCGF5, PCMT1, PCNA, PCP4, PCYOX1, PDCD10, PDCD5, PDE11A, PDE1A, PDE4B, PDE8B, PDIA3, PDLIM3, PDLIM5, PDPK1, PDZD7, PDZK1, PDZRN3, PEA15, PEBP1, PEBP4, PELP1, PEPD, PEX19, PFDN2, PFDN4, PGAM1, PGAP4, PGK1, PGM1, PGRMC2, PHACTR2, PHC2, PHF10, PHF2, PHIP, PHPT1, PIAS1, PIERCE2, PIGK, PIGP, PIGT, PIGY, PIM1, PIM3, PINK1, PIP4P2, PITPNA, PJA2, PKN2, PKP2, PLAAT3, PLAAT4, PLEKHA3, PLOD2, PLPBP, PLPP1, PLPP3, PLSCR3, PLXNB2, PM20D2, PMEL, PMEPA1, PMPCB, PMVK, PNISR, PNMA1, PNPLA4, PNRC1, PODXL, POLD4, POLE4, POLR2F, POLR2G, POLR2H, POLR2I, POLR2J, POLR2J2, POLR2K, POLR2L, POMGNT2, PON2, POP7, PPA1, PPA2, PPHLN1, PPIA, PPIAL4A, PPIB, PPIL3, PPM1A, PPP1CC, PPP1R12B, PPP1R16A, PPP1R1B, PPP1R7, PPP2CA, PPP2R5A, PPP2R5E, PPP3CB, PPP3R1, PPT1, PRDX5, PRELP, PREPL, PRICKLE4, PRKAR1A, PRNP, PRPF8, PSAP, PSIP1, PSMA1, PSMA2, PSMA3, PSMA4, PSMA5, PSMA6, PSMA7, PSMB1, PSMB4, PSMB5, PSMB6, PSMB7, PSMC1, PSMC6, PSMD3, PSMD4, PSMD7, PSMD8, PSME1, PSME2, PTAR1, PTCH1, PTGDS, PTMA, PTN, PTOV1, PTP4A2, PTPMT1, PTPN13, PTPRF, PTTG1IP, PUF60, PUM1, PURA, PURB, PXN, PYCR2, QDPR, QSOX1, R3HDM2, RAB11A, RAB14, RAB18, RAB35, RAB3GAP2, RAB3IP, RAB5A, RABAC1, RABGAP1, RABGGTB, RABL2A, RAC1, RACK1, RAD21, RAI1, RALBP1, RAN, RANBP3, RANBP9, RAPGEF2, RARRES2, RARS1, RASD1, RAX, RAX2, RB1, RBBP7, RBM3, RBM5, RBM8A, RBMS1, RBMX, RBPJ, RCAN1, RCAN2, RCOR2, RDH10, RDH11, REEP5, REPIN1, RERG, RFLNA, RGN, RGS2, RHEB, RHO, RHOA, RHOC, RHOH, RHOQ, RHOU, RIC8A, RIDA, RIN2, RNASE1, RNASEH2C, RNF10, RNF103, RNF11, RNF114, RNF115, RNF13, RNF141, RNF150, RNF220, RNF5, RNF7, RNH1, RO60, ROMO1, ROR1, RP9, RPA2, RPA3, RPL10, RPL10A, RPL11, RPL12, RPL13, RPL13A, RPL14, RPL15, RPL17, RPL18, RPL18A, RPL21, RPL22, RPL22L1, RPL23, RPL23A, RPL24, RPL26, RPL26L1, RPL27A, RPL28, RPL29, RPL3, RPL30, RPL31, RPL32, RPL34, RPL35, RPL36, RPL36A, RPL36AL, RPL37, RPL37A, RPL38, RPL39, RPL4, RPL41, RPL5, RPL6, RPL7, RPL7A, RPL8, RPL9, RPLP0, RPLP1, RPRML, RPS10, RPS11, RPS12, RPS13, RPS14, RPS15, RPS15A, RPS16, RPS17, RPS18, RPS19, RPS19BP1, RPS2, RPS20, RPS21, RPS23, RPS24, RPS25, RPS26, RPS27, RPS27A, RPS27L, RPS29, RPS3, RPS3A, RPS5, RPS6KA3, RPS7, RPS8, RRAGA, RRAGC, RSL24D1, RSRP1, RTCB, RTF2, RTL8A, RTN3, RTN4, RTRAF, RWDD3, S100A13, S100A4, S100A6, S100B, S100PBP, SALL2, SAP30, SAR1A, SARNP, SASH1, SAT1, SAV1, SBDS, SCARB1, SCCPDH, SCD5, SCG5, SCN4B, SCP2, SCRN1, SCYL1, SDC4, SDCBP, SDF2, SDF2L1, SDF4, SDHA, SDHB, SDHD, SEC11A, SEC11C, SEC22C, SEC31A, SEC61B, SEC63, SELENBP1, SELENOH, SELENOK, SELENOM, SELENOP, SELENOW, SEMA3B, SEMA3C, SEMA4C, SERBP1, SERGEF, SERP1, SERPINA3, SERPINF1, SERPING1, SET, SF1, SF3B6, SFRP1, SGK1, SH3BGRL2, SHC1, SHISA4, SHISA5, SHPK, SIDT2, SIX6, SKIC3, SKP1, SLBP, SLC13A3, SLC13A4, SLC15A4, SLC16A6, SLC16A9, SLC19A2, SLC20A1, SLC20A2, SLC23A2, SLC25A28, SLC25A3, SLC25A33, SLC25A36, SLC25A5, SLC25A6, SLC2A1, SLC34A2, SLC35E4, SLC35F2, SLC38A1, SLC38A2, SLC39A12, SLC39A14, SLC39A8, SLC3A2, SLC41A3, SLC66A2, SLC6A13, SLC71A1, SLC71A2, SLC7A8, SLC9D1, SLCO3A1, SLIRP, SLITRK2, SLMAP, SLTM, SLU7, SMAD2, SMAD3, SMARCA4, SMARCC2, SMCO4, SMDT1, SMIM3, SMN1, SMNDC1, SNN, SNRNP70, SNRPB2, SNRPD1, SNRPD2, SNRPE, SNRPF, SNRPN, SNTA1, SNURF, SNW1, SNX12, SNX3, SNX5, SNX6, SOD1, SOD2, SP100, SP3, SPARC, SPARCL1, SPATS2L, SPCS1, SPCS2, SPG21, SPINT2, SPOCK1, SPON1, SPOP, SPP1, SPTSSA, SQOR, SQSTM1, SREBF1, SRP14, SRP19, SRP72, SRP9, SRPRA, SRRM1, SRRM2, SRRT, SRSF1, SRSF3, SRSF4, SRSF5, SRSF7, SRSF8, SRSF9, SSB, SSBP4, SSR4, SSU72, ST13, STAC2, STAG2, STARD7, STAT6, STAU1, STK24, STMN1, STRAP, STRBP, STT3A, STUB1, STXBP3, SUB1, SUCLG1, SUGT1, SULT1A2, SULT1A4, SUMO2, SUN1, SUPT4H1, SURF4, SUZ12, SYF2, SYNE1, SYNGR2, SYNJ2BP, SYPL1, SYVN1, TAB2, TAF6, TAF7, TAF9, TALDO1, TAOK3, TAPBP, TARDBP, TARS1, TBC1D1, TBC1D14, TBC1D9, TBC1D9B, TBCA, TBCB, TBCD, TCAP, TCEAL2, TCEAL3, TCEAL4, TCEAL5, TCEAL9, TCP1, TCTN3, TDP2, TECR, TERF1, TERF2IP, TF, THEM5, THOC7, THRA, THSD4, TIMM13, TIMM17A, TIMM23, TIMM8B, TIMM9, TIMMDC1, TIMP3, TIPARP, TKT, TLE5, TM2D1, TM2D3, TM7SF2, TM9SF2, TMA7, TMBIM4, TMBIM6, TMC8, TMCO1, TMED10, TMED8, TMEM106C, TMEM109, TMEM11, TMEM123, TMEM126B, TMEM130, TMEM14C, TMEM184B, TMEM184C, TMEM185A, TMEM205, TMEM208, TMEM230, TMEM256, TMEM258, TMEM263, TMEM50A, TMEM50B, TMEM59, TMEM64, TMEM70, TMEM98, TMSB10, TMSB4X, TMX1, TMX4, TNFRSF11B, TNFRSF12A, TNFRSF14, TNPO1, TNS3, TOMM20, TOMM7, TOP2B, TOR3A, TPCN1, TPD52L1, TPGS2, TPI1, TPM1, TPM2, TPM3, TPR, TPRG1L, TPT1, TRAM1, TRAPPC5, TRDN, TRIM2, TRIP6, TRIR, TRMT112, TRMT5, TRPM1, TRPM3, TSFM, TSHZ1, TSKU, TSN, TSPAN1, TSPAN3, TSPAN4, TSPAN5, TSPAN6, TSPYL1, TSPYL4, TTC19, TTC3, TTR, TUBA1A, TUBA1B, TUBA1C, TUBB, TUBB2A, TUBB4B, TUFM, TUG1, TVP23B, TWSG1, TXN, TXNDC15, TXNDC5, TXNL1, TXNL4A, TYR, TYW3, U2AF1, UACA, UBA52, UBALD2, UBB, UBC, UBE2D3, UBE2I, UBE2K, UBE2L3, UBE2N, UBE2V1, UBE2Z, UBE3A, UBE4A, UBE4B, UBL3, UBL5, UBQLN2, UCHL1, UFC1, UFD1, UHMK1, ULK1, UPF1, UPF3A, UQCR10, UQCRC1, UQCRC2, UQCRFS1, UQCRH, UQCRQ, UROD, USO1, USP11, USP16, USP39, USP4, USP48, UTP3, UTRN, UXT, VAPA, VASN, VAV3, VCF1, VCL, VDAC2, VEGFB, VEZF1, VGLL4, VIM, VKORC1, VPS28, VPS29, VPS35, VTI1B, VWA1, VWCE, WAC, WASF2, WASHC2C, WASHC3, WDR1, WDR45B, WDR82, WDR83OS, WIPI2, WLS, WSB1, WSB2, WTAP, WWC1, WWC2, WWC3, XRCC6, XYLT2, YBX1, YBX3, YIF1A, YME1L1, YPEL5, YTHDF1, YTHDF2, YWHAB, YWHAQ, YWHAZ, YY1, ZBTB38, ZC3H11A, ZC3H6, ZC3H7B, ZC3HAV1L, ZCCHC14, ZCCHC17, ZFAND5, ZFAND6, ZFP36, ZFP36L1, ZFP36L2, ZFYVE21, ZFYVE27, ZHX1, ZIC1, ZKSCAN1, ZMAT2, ZMIZ1, ZMPSTE24, ZNF106, ZNF117, ZNF148, ZNF207, ZNF219, ZNF24, ZNF254, ZNF331, ZNF395, ZNF429, ZNF430, ZNF493, ZNF525, ZNF66, ZNF664, ZNF675, ZNF680, ZNF681, ZNF714, ZNF85, ZNHIT1, ZNHIT3, ZRANB2, ZSCAN18, ZYG11B

Column: pone.0044973.s052.xls-Sheet1-GeneName
Caption: the PE and 1216 entries higher in the PE compared to the NPE. In **Table S10**  Significant different genes. (XLS)  Click here for additional data file
Genes (1144): A2M, AAK1, ABAT, ABCA1, ABCA4, ABCA7, ABCB1, ABCC1, ABCC4, ABCC5, ABCC9, ABCG2, ABI3BP, ABL1, ABLIM3, ABR, ABTB3, ACP5, ACTG2, ACVR1C, ADAM28, ADAMTS12, ADAMTS5, ADAMTSL1, ADAMTSL3, ADCY2, ADCY7, ADCY9, ADGRA2, ADGRL2, ADGRV1, ADIRF, ADPGK, ADRA2A, ADTRP, AEBP1, AFAP1L2, AFF3, AGA, AGT, AHNAK2, AHR, AK5, AKAP13, ALDH1A1, ALG6, AMMECR1, AMPH, ANK1, ANKIB1, ANKRD45, ANKS4B, ANO2, ANO5, ANOS1, ANP32B, ANTXR1, AP1S3, APC2, APCDD1L, APH1B, APLF, APLP2, APOE, APOL3, AQP11, AQP4, ARFGEF3, ARHGAP11A, ARHGAP17, ARHGAP20, ARHGAP24, ARHGAP35, ARHGAP42, ARHGDIB, ARHGEF10L, ARHGEF26, ARHGEF3, ARRB1, ARSI, ASB13, ASIC1, ASPNAT, ASXL3, ATF7, ATP13A1, ATP1B1, ATP2B3, ATP2B4, ATP6AP1, ATP6V1C2, ATRN, ATRNL1, AXL, B3GAT1, B4GALT1, BAALC, BACE2, BAMBI, BCAR3, BCL11A, BCL2L2, BCO1, BDH2, BEND5, BHLHE22, BHMT2, BICD2, BNC1, BPNT2, BSPRY, BST2, BTC, BTN2A2, C11orf21, C12orf56, C1QTNF12, C1QTNF5, C1QTNF6, C1S, C1orf21, C1orf87, C22orf31, C8orf34, CA14, CA4, CABCOCO1, CABLES1, CACNA1C, CACNA1I, CADPS, CALCA, CALHM2, CAMK1D, CAMP, CAPG, CAPRIN2, CARD10, CASK, CASP12, CAT, CAV1, CAVIN3, CBFA2T3, CCDC102B, CCDC110, CCDC14, CCDC183, CCDC24, CCDC34, CCDC40, CCDC47, CCDC80, CCDC88A, CCDC88B, CCDC88C, CCL28, CCNA2, CCND1, CCND2, CCPG1, CCR5, CD2, CD200, CD24, CD276, CD300LG, CD34, CD3D, CD48, CD53, CD63, CD69, CDC25A, CDH11, CDH13, CDH22, CDH23, CDH24, CDH6, CDK11B, CDK14, CDK6, CDKN1B, CDKN2A, CEBPA, CELSR1, CELSR2, CEP104, CEP112, CES1, CETP, CFAP251, CFAP263, CFD, CGN, CGNL1, CHD7, CHRDL2, CHST2, CHST6, CIMAP1D, CITED4, CLDN23, CLDN7, CLEC2B, CLIC3, CLIC6, CLN5, CLN8, CLRN1, CLSTN1, CLTRN, CMTM4, CNGB3, CNKSR3, CNNM4, CNRIP1, COBLL1, COL11A2, COL13A1, COL15A1, COL1A2, COL4A5, COL4A6, COL8A1, COMP, CORO2A, CORO2B, COX7A1, CPA6, CPD, CPE, CPEB1, CPNE5, CPQ, CPT1A, CPXM2, CRTAM, CRYBB2, CRYGN, CRYM, CSF1R, CTNNA2, CTNNB1, CTNND2, CTSB, CTSC, CTSK, CTSL, CTTNBP2, CXCL17, CYB561, CYB5R2, CYP26B1, CYP2R1, CYP3A7, CYP4F12, CYTL1, CYYR1, DAAM2, DAB2IP, DBI, DBX2, DCBLD2, DCHS2, DCT, DENND1A, DENND2A, DERL1, DESI2, DGAT2, DGKD, DGKE, DHDH, DIAPH2, DIO2, DIRAS1, DISC1, DKK3, DLG2, DLX3, DNAH5, DNAJC21, DNALI1, DNASE1L3, DNM3, DOC2B, DOCK4, DOCK5, DOK6, DPY19L4, DRC11, DRC9, DSE, DST, DTL, DUOX1, DUSP16, DYNC1I1, E2F8, ECM1, EDNRA, EDNRB, EFHC2, EFHD1, EGF, EGFR, ELF4, ELOVL3, EMC1, EMCN, EMILIN2, EMILIN3, EMP2, ENAH, ENTREP1, EPB41L2, EPB41L4B, EPCAM, EPHB1, EPHB2, ERGIC1, ERICH3, ESAM, ESPNL, ETV5, EVA1A, EXT2, EYA4, F10, F7, FADS6, FAM107A, FAM107B, FAM167A, FAM81A, FANK1, FAR2, FBLIM1, FBP2, FBXO32, FCGR2A, FCRLB, FERMT3, FEZ1, FEZ2, FGD3, FGFR2, FGFR3, FIGN, FILIP1, FLI1, FLNB, FMO1, FMOD, FOXP2, FRMD5, FRMD6, FRZB, FST, FSTL1, FUT1, FXYD6, FZD10, FZD4, FZD7, GABRG3, GABRR1, GALC, GALNT10, GALNT18, GALNT2, GALNT6, GAS1, GASK1B, GATA6, GBA1, GDA, GDAP1, GDF11, GDPD5, GGCX, GIGYF2, GIMAP1, GIMAP4, GJA1, GJA4, GK, GLDC, GLI1, GNA14, GNAO1, GNG11, GNG2, GNGT1, GOLGB1, GPC5, GPER1, GPM6A, GPM6B, GPNMB, GPR137B, GPR180, GPR19, GPR37, GPR4, GPR85, GPRC5A, GRHL2, GRIN2C, GRIN3A, GRK5, GRM1, GRM8, GRP, GSC, GSDME, GSG1L, GSTP1, GUCY1A2, GULP1, GZMA, H2AC4, H2AP, HACL2, HADHB, HAVCR2, HBZ, HDAC9, HEPH, HES5, HEXB, HEXIM1, HEY1, HEY2, HEYL, HHAT, HIP1, HIPK1, HIPK2, HLA-B, HLA-C, HLA-DOA, HLA-DPA1, HLA-DPB1, HLA-DQB1, HLA-DRB4, HLA-E, HLA-F, HMGCS1, HMGCS2, HNRNPUL2, HOMER1, HORMAD2, HPCAL1, HPGD, HPN, HPSE2, HS3ST2, HS3ST4, HS3ST5, HS6ST2, HS6ST3, HTR2C, HTRA1, HUWE1, HYAL1, HYCC1, ID2, IFNG, IFT54, IFT57, IGDCC4, IGF1, IGF2BP3, IGFBP4, IGFBP5, IGFBP7, IGSF21, IL11RA, IL17D, IL21R, IL27RA, IL2RB, IMMP2L, INPP4B, IPO5, IQCE, IRAG2, IRX3, IRX5, ISLR2, ITGA6, ITGA7, ITGAV, ITGAX, ITGB7, ITPKA, ITPR1, ITPRID2, JAKMIP1, JCAD, JHY, KALRN, KATNAL1, KATNIP, KAZALD1, KBTBD11, KCNA5, KCNB2, KCND2, KCND3, KCNJ3, KCNJ8, KCNMB2, KCNMB4, KCNN1, KCNN3, KCNQ1, KCNS3, KDM2B, KIF26B, KIF3B, KIF5A, KIF5B, KIF6, KITLG, KL, KLHL2, KLHL3, KLK2, KLRB1, KRT18, KRT8, LAMA4, LAMB1, LAMB4, LAYN, LCP1, LEF1, LFNG, LGALS3, LGALS9, LGI1, LGR4, LHFPL6, LIMS3, LINGO1, LIPI, LIX1, LMAN2L, LMBRD2, LMO1, LMO2, LPAR3, LPCAT2, LPL, LRAT, LRFN5, LRIG1, LRIG2, LRMDA, LRRC3B, LRRC42, LRRC49, LRRC4C, LRRC75A, LRRC8B, LRRFIP1, LRRTM2, LTBP1, LTK, LY96, LYPLAL1, MAEL, MAF, MAGEE2, MAMDC2, MAN2A2, MAOA, MAP3K15, MAPK4, MAPKAP1, MARK1, MARVELD3, MAT2A, MBOAT2, MCAM, MCF2L2, MDK, ME1, MECOM, MERTK, METRNL, METTL9, MEX3B, MFAP3L, MGARP, MGST2, MKX, MLANA, MLKL, MLPH, MMD, MMP11, MMP15, MOCOS, MOGAT2, MORN5, MPP3, MRC2, MRO, MRPL33, MRPS18A, MRPS28, MSL3, MSR1, MSRA, MST1R, MSX1, MSX2, MTARC2, MTCL1, MTMR8, MTSS1, MTUS2, MXRA8, MYCBP2, MYCT1, MYH10, MYH11, MYH7, MYLK, MYO1B, MYO1E, MYO9A, N4BP2L1, NAALAD2, NAV2, NCALD, NCEH1, NCF2, NCKAP5, NDC1, NDST3, NEBL, NECTIN1, NEDD4, NEDD4L, NEIL3, NEO1, NETO2, NEXN, NFE2L3, NFIB, NFYC, NHERF1, NIBAN1, NIBAN2, NID2, NKD1, NLRP3, NMUR1, NOG, NOTCH2, NPB, NPDC1, NPTX1, NRAP, NREP, NRP1, NSG1, NSMCE2, NT5E, NTAN1, NTF3, NTNG2, NTRK3, NTS, NUAK1, NXN, OAT, ODAD4, OLFM1, ORAI1, ORAI2, OSBP, OSBPL11, OSBPL3, OTOS, P2RY6, P3H1, PAK3, PAQR5, PAQR9, PARM1, PAWR, PBX3, PCBD2, PCDH8, PCDH9, PCDHA11, PCDHB10, PCDHB11, PCDHB12, PCDHB14, PCDHB15, PCDHB16, PCDHB4, PCDHB5, PCDHB8, PCDHGA3, PCOLCE2, PCSK5, PCSK6, PCYOX1L, PCYT1B, PDCD1, PDE11A, PDE1A, PDE1C, PDE4D, PDE6B, PDGFC, PDGFRL, PDIA3, PDLIM3, PDZD2, PDZK1IP1, PERM1, PFKFB2, PGCKA1, PGM2L1, PGM5, PHACTR1, PHACTR2, PHYHIP, PHYHIPL, PIGN, PIGO, PINK1, PKNOX1, PKP4, PLA2G4A, PLA2G5, PLA2G7, PLAC8, PLAT, PLCB1, PLCD3, PLCE1, PLCG2, PLCL1, PLCL2, PLD5, PLEKHA5, PLEKHA6, PLEKHA8, PLK2, PLPP1, PLPPR5, PLS1, PLVAP, PLXND1, PMEPA1, PML, PNN, PODNL1, POSTN, POU5F1, PPARG, PPFIA3, PPL, PPP1R13B, PPP1R3C, PPT1, PRAP1, PRCP, PRDM16, PRKCB, PRKCQ, PRNP, PROK2, PRPH, PRRX1, PRRX2, PRSS35, PRUNE2, PSD3, PSEN1, PTGES, PTGFRN, PTGS2, PTPN11, PTPRC, PTPRG, PTPRK, PTPRM, PTPRT, PYCARD, PYDC1, PYGM, QPCT, QRFPR, QSOX1, RAB11FIP4, RAB13, RAB15, RAB27A, RAB37, RAB3A, RAB3C, RAB6B, RAB8B, RAD54B, RADX, RALBP1, RAMP1, RANBP17, RANBP3L, RAP1GAP2, RAPGEF4, RAPH1, RASGEF1A, RASGEF1B, RASGRP3, RASL12, RASSF2, RBFOX1, RBM20, RBM24, RBP7, RCAN2, RCSD1, RELCH, RERG, RFLNA, RFTN2, RGS5, RHBDL3, RHOBTB1, RHOBTB3, RHOU, RHOV, RHPN1, RIBC2, RIPK4, RMDN2, RMI2, RND2, RNF130, RNF149, RNF152, ROBO1, ROPN1, ROPN1B, ROPN1L, ROR1, RPS6KA3, RRAD, RSPH1, RUNDC3B, RUNX3, S100A14, SACK1F, SAMD3, SAP18, SAPCD1, SASH1, SAXO4, SCARB1, SCD5, SCGB1D1, SCN4B, SCN8A, SCNM1, SCNN1B, SCRG1, SDC2, SDC3, SDCBP, SDK2, SDSL, SEMA4D, SEMA6D, SERPINB9, SERPINF1, SERPINF2, SETD7, SEZ6L, SFTPC, SFXN2, SGCZ, SH3BGRL2, SH3D19, SH3GL2, SH3GL3, SH3KBP1, SH3PXD2A, SH3TC2, SHOX2, SHROOM3, SIAE, SIGLEC1, SIPA1L1, SIPA1L2, SIX6, SLAMF8, SLC12A1, SLC12A4, SLC12A7, SLC12A8, SLC16A12, SLC16A2, SLC16A6, SLC18B1, SLC1A4, SLC1A7, SLC20A2, SLC22A4, SLC22A5, SLC23A2, SLC24A3, SLC26A7, SLC27A1, SLC29A4, SLC2A4, SLC30A3, SLC31A2, SLC35A1, SLC35G1, SLC35H1, SLC39A14, SLC39A8, SLC3A2, SLC40A1, SLC43A3, SLC45A2, SLC4A2, SLC4A4, SLC51A, SLC5A6, SLC60A1, SLC6A13, SLC6A15, SLC7A2, SLC7A5, SLC7A7, SLC7A8, SLC9A1, SLC9A6, SLIT3, SMAD1, SMAD7, SMIM43, SMOC1, SMPX, SNCA, SNCG, SOAT1, SOD3, SORBS1, SORCS3, SORL1, SOSTDC1, SOX11, SOX8, SP1, SP5, SPAG17, SPARC, SPARCL1, SPATS2L, SPECC1, SPHK1, SPINK2, SPMIP5, SPMIP6, SPMIP8, SPOCD1, SPOCK3, SPON1, SPPL2A, SPR, SPTBN5, SRGAP1, SSTR2, ST3GAL6, ST6GAL1, STAT4, STEAP3, STK24, STMN3, STRA6, STRIP2, STRN, SUSD1, SUSD3, SUSD5, SV2B, SVIL, SYT13, SYTL3, TACC3, TAP1, TAS2R50, TBC1D10C, TBC1D8B, TBC1D9, TCEAL2, TCEAL5, TCEAL6, TCERG1L, TCF4, TCIM, TDRD9, TEK, TESK2, TEX2, TFEC, TFPI2, TGDS, TGFB1, TGFB2, TGFB3, TGFBI, THBS4, THY1, TIMP2, TINAGL1, TINCR, TIPE3, TLE4, TLL1, TLR3, TLR4, TM4SF18, TM6SF1, TM9SF2, TMBIM6, TMC7, TMEFF2, TMEM100, TMEM131, TMEM132B, TMEM132C, TMEM158, TMEM176A, TMEM176B, TMEM178A, TMEM255A, TMEM26, TMEM268, TMEM35A, TMEM38B, TMEM41B, TMEM51, TMEM54, TMEM59, TMEM74B, TMEM86A, TMEM87B, TMSB4X, TMX1, TNFAIP1, TNFRSF14, TNFRSF19, TNS3, TPK1, TPM1, TPM2, TPP1, TPR, TRA, TRAK1, TRAK2, TRAM1, TRERF1, TRIB1, TRIM14, TRIM35, TRIM44, TRIM56, TRIM6, TRIM9, TRPM4, TRPV4, TRUB2, TSHZ2, TSHZ3, TSPAN16, TSPAN9, TSPYL5, TTC9, TTLL3, TTLL7, TUBA1A, TUBB6, TULP1, TXLNB, TXNDC16, TYR, TYRP1, UACA, UBE2H, UBR4, UCHL1, UGGT1, USP46, UST, VAMP8, VEGFC, VTN, WDFY2, WDFY4, WDR86, WFIKKN2, WIF1, WLS, WNK1, WNT2B, WNT5B, WWC2, XCL1, XCL2, XKR4, XYLT1, YBX2, ZCCHC24, ZDHHC2, ZEB1, ZEB2, ZFYVE21, ZHX3, ZIC1, ZIC5, ZNF114, ZNF273, ZNF503, ZNF57, ZNF93, ZRSR2, ZSCAN4
